Paper: PMC13723943
Gene lists read by software from the paper's tables and supplementary files (Rummagene). Names were converted to human gene symbols, whatever the organism studied; row order is not kept.

Column: v1.xml-Table_2-Unnamed_9
Genes (5): GABRG3, MATN3, ODAM, PIK3C2G, SLIT1
